Paper: PMC11446786
Gene lists read by software from the paper's tables and supplementary files (Rummagene). Names were converted to human gene symbols, whatever the organism studied; row order is not kept.

Column: fpsyt-15-1450708.nxml-Table_1-Category
Genes (40): AIF1 BRD9 BTBD3 BTN3A3 CACNB3 CD163 CFB CLK4 DDX3X DDX5 ERLIN1 GBF1 HAGHL HTRA2 ITGAL LRSAM1 MAT2B METTL17 MICAL1 MSH5 MYO1G MYSM1 NAPEPLD NDRG2 NFATC4 OAS2 PGM3 PLD2 PQBP1 PTPN18 ROBO3 SARM1 SCFD1 SLC16A11 SNAP23 STARD9 STAT1 TRA2A UBE2T ZNF598

Column: fpsyt-15-1450708.nxml-Table_2-Functionalcategory
Genes (36): BRD9 C21orf58 CDCA3 CELSR2 CEP104 CERT1 CXCL2 DDX5 DNHD1 EOGT ERLIN1 FAS GBF1 IL17RB MFN2 MYH10 MYLK NAPEPLD NCSTN NDRG2 NDUFA5 NFATC4 NOSIP NPHP1 OAS2 PRMT7 REC8 ROBO3 SIGMAR1 SLC22A5 SMARCD2 SPG7 TEFM TRIM16 UBE2T USP21

Column: fpsyt-15-1450708.nxml-Table_2-Gene
Genes (5): ADCY4 AHI1 CDIN1 FOXRED1 PMS2

Column: Table2.xlsx-Sheet1-Supplementary_table_2_Table_of_loci_with_significant_differences_in_intron_ratios_between_CON_and_BMT; Table2.xlsx-Sheet1-Unnamed_1
Genes (307): A1BG ABHD1 ABHD14A-ACY1 ACTN1 ADCY4 ADGRB2 ADSL AGPS AHI1 AIF1 ALG5 ALS2 ALS2CL AMT AP2M1 ARHGAP27 ASL ATG4D ATP11A ATXN7L2 BAIAP2L2 BAP1 BBS1 BBS2 BCKDK BDH2 BICD2 BPHL BRD9 BRPF1 BTBD3 BTN3A3 C1R C1S C21orf58 CACNB3 CALM3 CARD8 CCDC183 CCDC24 CCDC78 CCHCR1 CCNDBP1 CD163 CDCA3 CDIN1 CDK20 CELSR2 CENPT CEP104 CERT1 CFAP119 CFAP70 CFB CHD4 CLK4 CNTRL CPSF1 CREB3L4 CTC1 CTPS1 CTSF CTSH CTSL CTSZ CXCL2 CYB5A CYB5R3 DDX3X DDX5 DDX51 DECR2 DENND5A DLG4 DNAJC11 DNHD1 DPAGT1 EIF2B5 EIF3I EOGT EPHB6 ERCC8 ERLIN1 EZH2 FAAP24 FAH FAM131B FAM133B FAM153A FANCG FAS FCRL3 FIG4 FIP1L1 FMR1 FOXRED1 FOXRED2 G3BP1 GABARAPL1 GALE GARS1 GBF1 GBP3 GET1 GET4 GMPPA GOLGA8B GPAA1 GPAT3 GPC1 GPT GSAP HADH HAGHL HEXA HLA-A HLA-DRB1 HPN HPS4 HTRA2 IARS1 IFNAR2 IFT140 IFT172 IFT27 IL17RB IL17RC ILKAP IMP4 ING4 INVS IRAG2 ITGA3 ITGAL ITGB4 JAG1 JAML KAT6B KCNH8 KCNK7 KDM3A KIF5A KMT5B L3MBTL1 LGALS9C LIME1 LIMS2 LIN37 LLGL2 LRRC37A LRRC37A2 LRSAM1 LRWD1 LYRM9 MAN2C1 MAP3K12 MARK3 MAT2B MED25 METTL17 MFN2 MFSD2B MIB2 MICAL1 MIDEAS MINK1 MOK MSH5 MSL3 MYH10 MYLK MYO1G MYSM1 NAA25 NAPEPLD NCAPD3 NCSTN NDRG2 NDUFA5 NDUFS3 NFATC4 NFKBID NHS NMRK1 NOSIP NPHP1 NPHP4 NUDT5 NUP62 NUP85 OAS2 ODF2L PCSK4 PDZD11 PGM3 PITPNM1 PLD2 PMS2 POLD2 POLR3A PPIG PPP2R5D PQBP1 PRMT7 PROSER3 PRX PTPN18 PWWP3A QKI RABGGTA RAD52 RALGAPA1 RASSF7 RBM6 REC8 RGL4 RGP1 RHOT2 RNF207 RNF215 ROBO3 RP9 RPL23 RPL27 RPS6KB2 SARM1 SAT2 SBF1 SCARB2 SCFD1 SEC14L2 SGTA SIGMAR1 SKIC2 SKIC3 SLC16A11 SLC22A5 SLC52A2 SLC66A1 SLC9A5 SMARCD2 SMC4 SMTN SNAP23 SNRNP48 SNX32 SPG7 SPIN3 STAG3 STAMBP STARD9 STAT1 SULT1A2 SYNM SZT2 TAF11 TECR TEDC2 TEFM TFRC TLE2 TMEM107 TMEM161A TMEM191B TMEM191C TMEM222 TMEM234 TMEM25 TMEM91 TMEM94 TNFAIP3 TNRC6A TONSL TRA2A TRAF5 TRAPPC6B TRIM16 TRMT6 TRPT1 TSEN54 TSPAN31 TTLL3 TVP23C U2AF1L4 UBE2T ULK2 USP21 USP34 VCF2 VPS51 WDR73 WDR90 WHR1 WNT10B ZC3H14 ZCCHC18 ZFP69B ZFPL1 ZMYM2 ZNF266 ZNF317 ZNF383 ZNF598 ZNF714 ZNF789 ZSCAN25 ZWINT

Column: Table3.xlsx-Sheet1-Supplementary_table_3_Table_of_loci_with_significant_differences_in_intron_ratios_between_BMT_and_AMT; Table3.xlsx-Sheet1-Unnamed_1
Genes (203): ABCA2 ABHD14A-ACY1 ACSL3 ADA ADCY4 ADCY6 AHI1 AKAP8L ALG10 ALG5 ALS2CL AP2M1 AQP3 ARAP3 ATAT1 ATP5MC1 ATXN7L2 B4GALNT3 BCKDK BCL2L11 BCO2 BRD9 BRPF1 C21orf58 CACNA2D2 CAPRIN2 CARNS1 CC2D1A CCDC136 CCDC17 CCDC24 CCHCR1 CDCA3 CDIN1 CELSR2 CENPI CENPT CEP104 CERT1 CFAP119 CLCC1 CLCN2 CLN3 CNTROB COL6A3 CRB3 CRBN CRELD1 CTNND1 CTSH CUTA CXCL2 DDX3X DDX5 DICER1 DIMT1 DNHD1 DRC4 DUS3L DUS4L-BCAP29 ECM1 EIF4G3 EOGT EPS8L1 ERLIN1 F12 FAM131B FAM153A FANCG FAS FLT4 FOXRED1 FSCN2 GBF1 GLA GMPPA GRIPAP1 HCN3 HLA-A HSD17B10 HSP90B1 IFT172 IL17RB IRF5 ITGB1 ITPRID2 KCNH2 KLHDC4 KMT5B LAS1L LIMS2 LMLN LRSAM1 LSR LYPD3 MAMDC4 MAP1LC3A MAP3K14 MAP3K6 MAT2B MATR3 MECR MED12 MED13L MFN2 MOV10 MRPL52 MRPL55 MSH5 MSL3 MTO1 MYH10 MYH7B MYLK MYO15A NAGS NAPEPLD NCSTN NDRG2 NDUFA5 NECAB3 NFATC4 NOP56 NOSIP NPHP1 NSF OAS2 ODAD1 OFD1 OSTM1 P2RX4 PALD1 PCSK4 PDE4DIP PIGS PIP5KL1 PKD1 PLEKHG5 PMS2 PNKD POLM POLR3A PORCN PPP2R1B PRMT7 PSMC3IP PTPRM PTPRS RAB15 RAD51D RAF1 RASL10A REC8 REX1BD RGP1 RHPN1 ROBO3 RPS18 RPS6KL1 SAMD9L SCLY SIGMAR1 SKIC3 SKP2 SLC22A5 SLC38A7 SLC52A1 SMARCD2 SMC4 SPG7 SYNE4 TCEA2 TCF3 TEFM TINF2 TMEM191C TMEM218 TMEM25 TMEM41B TMEM91 TRIM16 TRO TVP23C U2AF1L4 UBE2T USP21 VPS53 VRK1 VWA5A VWA7 WDR26 WDR45 WDR62 WDR73 WDR90 WDR97 ZBED11 ZBTB11 ZBTB35 ZNF517 ZNF714 ZNF789 ZWINT

Column: Table4.xlsx-Sheet1-Supplementary_table_4_Ranking_of_proteins_with_the_highest_number_of_PPI_bindings_their_characteristics_and_related_proteins
Genes (79): ACTN1 AP2M1 BBS1 CACNA1D CACNA1E CACNB3 CALM3 CAV1 CD1C CHD4 COL4A3 CPSF1 CSF1R CTNND1 CTSL CTTN CXCR4 CYB5A DDX3X DLG4 EDN1 EPN2 EZH2 FAS GNA15 H4C15 HES1 HEY1 HLA-A HLA-DQA1 HLA-DQB1 HLA-DRB1 HOMER1 HSPA2 ITGA2 ITGA3 ITGA9 ITGAL ITGB4 ITPR3 JAG1 JAG2 JUN LAMA3 LILRB2 LPL MYH10 MYL6 MYLK NEURL1 NOTCH3 NPHP4 NTN1 OTOF PAK3 PDE4D PLCB1 PLD2 PPARG RAB11A RAC1 RBX1 RET RHOC RIGI RRAS RYR1 SEMA3A SLIT1 SNAP25 SRC STAT1 TCF7L2 TFRC TNS1 TRPC3 UBE2T WNT5A YWHAE

Column: Table5.xlsx-Sheet1-Unnamed_1; Table5.xlsx-Sheet1-Unnamed_2
Genes (111): ABHD1 ABHD14A-ACY1 ADSL AGPS AHI1 ALG5 ALS2CL AMT ARHGAP27 ATG4D ATP11A ATXN7L2 BAP1 BBS2 BCKDK BDH2 C21orf58 CALM3 CCDC24 CCHCR1 CCNDBP1 CDK20 CENPT CEP104 CTC1 CTSF CTSH CYB5A CYB5R3 DDX3X DDX5 DDX51 DECR2 DLG4 DNAJC11 DNHD1 DPAGT1 EIF2B5 EPHB6 ERLIN1 FAM133B FAS FCRL3 FIG4 FOXRED1 GBF1 GET1 GMPPA GOLGA8B GPAA1 GSAP HAGHL HLA-A HTRA2 IARS1 IFNAR2 IFT140 IFT172 ILKAP INVS KAT6B LGALS9C LIMS2 LIN37 LLGL2 LRWD1 MAN2C1 MAT2B METTL17 MIB2 MICAL1 MIDEAS MINK1 MSH5 MSL3 NCAPD3 NCSTN NMRK1 PLD2 POLD2 PQBP1 PROSER3 QKI RABGGTA RAD52 RASSF7 REC8 RHOT2 ROBO3 RPL27 SARM1 SBF1 SGTA SIGMAR1 SKIC2 SLC22A5 SLC52A2 STAG3 STARD9 STAT1 TFRC TMEM234 TMEM91 TRIM16 TSPAN31 U2AF1L4 ULK2 VPS51 WDR73 ZNF266 ZSCAN25
